Paper: PMC11220093
Source: Rummagene, which extracts columns of genes from supplementary tables. Genes are given as human symbols even where the study used another organism, and not in the table's order.

Column: PHCFM-16-4472.nxml-TABLE_1-Participant_number
Genes (8): C12orf57 C2 C3 C4A C5 C6 C7 C9
